Paper: PMC6824252
Source: Rummagene, which extracts columns of genes from supplementary tables. Genes are given as human symbols even where the study used another organism, and not in the table's order.

Column: MCS003863Yan.nxml--Gene_Name_transcripts
Genes (17): APC, ATM, CDH1, CTNNB1, HNF1A, HRAS, IDH2, JAK3, KDR, KRAS, PDGFRA, PIK3CA, PTPN11, SMAD4, SMARCB1, TP53, VHL
